Paper: PMC3477135
Source: Rummagene, which extracts columns of genes from supplementary tables. Genes are given as human symbols even where the study used another organism, and not in the table's order.

Column: pone.0048101.s005.xls-TABLE_S5-Unnamed_2
Caption: of expression real-time PCR were designed using Primer3 software [39] (for primer sequences see **Tab. S5**)  List of primers used in this study. (XLS)  Click here for additional data file
Genes (57): ACOD1, AHCY, ALDH3A2, ANG, ANXA2, ASAH1, ASS1, ATP5F1A, ATP6V0C, ATP6V1G1, B2M, C1QA, C1QB, C1QC, CD74, CNBP, CTSB, CTSC, CTSD, CTSS, DPAGT1, ERLEC1, FN1, FTH1, GSTA3, HMOX1, LDHB, LMNB1, LTA4H, LY86, MGST1, NCOA4, NECAP2, NFATC3, NME2, OTULINL, PFDN4, PGK1, PLEK, PRDX1, PRDX4, PRKAR1A, RAC1, RBBP6, REXO1, RGS1, RXRA, SEC11C, SERF1A, SLC35B1, SSBP1, TMEM123, TRAM1, TXNDC5, UBA52, UBXN4, VIM

Column: pone.0048101.s003.xls-Table_S3-Unnamed_1
Caption: or upregulated in the spleen after i.v. S. Enteritidis infection, respectively (Tab. S2 and **Tab. S3**)  List of gene predicted as upregulated in the spleen after i.v. S . Enteritidis infection based on 454 pyrosequencing. (XLS)  Click here for additional data file
Genes (12): AHCY, ATP5F1A, ATP6V0C, CNBP, GSTA3, NME2, OTULINL, PGK1, RAC1, RBBP6, SERF1A, UBXN4
